Paper: PMC7865871
Source: Rummagene, which extracts columns of genes from supplementary tables. Genes are given as human symbols even where the study used another organism, and not in the table's order.

Column: ijms-22-01321.nxml--Ligand
Caption: the main results (+/−2-fold changes, and p Value < 0.05) have been reported in **Table 1**  Regulation of chemokines in HUVEC cells treated with LUT-7G. In the table, are reported the fold over controls, calculated as 2∆∆Ct, respect to the basal value obtained in untreated cells. The asterisks refer to values of receptors common to different chemokines. * Fold-L/Fold-R is yet specified for each ligand/receptor. (not shown) in this case, the gene has been not analyzed since the primers were not available in the assayCCR8CCR3CCR3- CCR2BCCR2CCR1CCR1-CCR2-CCR3CCR7CCR9CCR1-CCR4-CCR5CXCR4CX3CR1CXCR2IL13RA1IL1R1-IL1R2IL1RL2-IL36RCXCR3CCR1-CCR3LTB4RIL10RB
Genes (18): CCL1 CCL11 CCL13 CCL15 CCL19 CCL2 CCL21 CCL24 CCL25 CCL3 CCL7 CCL8 CXCL1 CXCL10 CXCL12 CXCL5 IL10 IL1B

Column: ijms-22-01321.nxml--Receptor
Genes (13): CCR1 CCR2 CCR3 CCR7 CCR8 CCR9 CX3CR1 CXCR2 CXCR3 CXCR4 IL10RB IL13RA1 LTB4R
